Paper: PMC11426401
Source: Rummagene, which extracts columns of genes from supplementary tables. Genes are given as human symbols even where the study used another organism, and not in the table's order.

Column: ajc-28-9-417.nxml-Table_1-Gene
Genes (7): CACNA1H, NR3C2, CYP17A1, KCNJ5, CLCN2, HSD11B2, NR3C1
